Paper: PMC8687742
Gene lists read by software from the paper's tables and supplementary files (Rummagene). Names were converted to human gene symbols, whatever the organism studied; row order is not kept.

Column: DataSheet1.CSV--Supplementary_table1_Co-altered_genes_once_SLC7A11_knockout_or_knockdown
Caption: Click here for additional data file
Genes (100): MAML3, ATXN10, SLC1A5, BACH2, BCL11A, LDLRAP1, SLC3A2, SEPHS2, SCLY, BRIP1, GPX4, NTHL1, DACT3, SLC16A1, ASNS, LSM12, NELL1, AP2M1, CLEC18A, MEF2A, THOC1, FANCB, SEPSECS, ACO2, KEAP1, LRP8, FOXO1, PAX5, GLUL, BLTP1, NARS1, AHCY, IQCF1, SPINK2, HAVCR1, WDR37, CD79B, PPCDC, SDHB, SH3GL1, SLC25A13, GOT2, FOXK2, PCYT2, DCPS, SZT2, CD79A, LRPAP1, CXCL2, GLS, CBFA2T3, ERCC4, ACTL7A, CAMK2D, MYOG, SOD2, SDHA, EBF1, PGD, PRDX6, KICS2, EEFSEC, ELK1, ZNF222, DHX9, DARS1, ERMARD, SLC25A1, TPI1, FAR1, SYK, SPART, PC, CCDC32, CYB561A3, GCN1, CARS2, CAD, TFRC, GOT1, THAP11, KCNQ5, QARS1, GPT2, SLC7A5, PRRG4, GCLC, GCLM, MRO, TXNDC17, PPM1D, EIF2AK4, TAS2R1, ANKH, ZNF45, TERF1, NFYA, C2orf69, APOC4, TCF3
